Paper: PMC8132240
Source: Rummagene, which extracts columns of genes from supplementary tables. Genes are given as human symbols even where the study used another organism, and not in the table's order.

Column: 2bf4ee556c78bd6f90f639be.xlsx-VAP_vs_Control_EarlyTime-Upstream_Regulator_Cytokine
Caption: set enrichment analyses (GSEA) were performed using the fgseaMultilevel function in the R package fgsea**3**
Genes (38): WNT3A, IFNA7, IL17A, IFNA16, TNFSF14, IFNL1, IFNA5, IFNL3, CSF3, CXCL5, CCL18, CSF1, IFNA4, IFNE, IFNK, SPP1, IFNA2, IL33, PRL, IL18, IFNB1, CCL2, IFNA17, IL4, IFNA14, IFNL4, IL1RN, IL3, IL5, IL1A, IFNA6, IFNA8, IL21, TNFSF11, IFNA10, EDN1, IL15, IFNA21

Column: 2bf4ee556c78bd6f90f639be.xlsx-NOVAP_vs_Controls_EarlyTime-Upstream_Regulator_Cytokine
Caption: set enrichment analyses (GSEA) were performed using the fgseaMultilevel function in the R package fgsea**3**
Genes (34): IL1RN, CSF3, IFNA7, IL12A, IFNA8, IL10, IFNB1, IFNK, EPO, IFNA10, IFNA5, IL27, IFNA4, IL21, IFNL4, IL13, IFNL1, CX3CL1, WNT3A, IL5, IFNA6, IFNG, PRL, IL32, IL4, IFNA21, IFNE, IL7, IFNA16, IL17A, IFNL3, IFNA2, IFNA14, IL22

Column: 2bf4ee556c78bd6f90f639be.xlsx-VAP_vs_NOVAP_EarlyTime-Upstream_Regulator_Cytokine
Caption: set enrichment analyses (GSEA) were performed using the fgseaMultilevel function in the R package fgsea**3**
Genes (15): IFNL1, IL15, SPP1, IL18, C5, TNFSF11, IFNA2, CCL2, TNFSF12, EDN1, IFNB1, SCGB1A1, IFNE, TNFSF15, CSF1

Column: 2bf4ee556c78bd6f90f639be.xlsx-VAP_vs_NOVAP_LateTime-Upstream_Regulator_Cytokine
Caption: set enrichment analyses (GSEA) were performed using the fgseaMultilevel function in the R package fgsea**3**
Genes (14): IFNA4, TNFSF10, PRL, CSF3, WNT1, IL13, IFNA2, IFNG, TNFSF11, IL11, IFNL1, IL27, IFNB1, IL25

Column: 2bf4ee556c78bd6f90f639be.xlsx-VAP_EarlyTime_vs_LateTime-Upstream_Regulator_Cytokine
Caption: set enrichment analyses (GSEA) were performed using the fgseaMultilevel function in the R package fgsea**3**
Genes (13): IL2, IL3, IFNB1, IFNL1, IFNA2, IFNL4, WNT3A, TNFSF11, CSF1, SPP1, TNFSF15, CSF3, IL18

Column: 2bf4ee556c78bd6f90f639be.xlsx-NOVAP_EarlTime_vs_LateTime-Upstream_Regulator_Cytokine
Caption: set enrichment analyses (GSEA) were performed using the fgseaMultilevel function in the R package fgsea**3**
Genes (21): CCL11, IFNA4, CCL5, IL25, IFNA2, PRL, IL4, IL5, CSF2, IL1RN, IL3, IFNG, IL13, EDN1, IFNB1, IFNL1, TNFSF10, IFNL4, SPP1, CSF1, LTA

Column: db08ccf8a28d9f9ee6c1c8e7.xlsx-MonoMac_VAP_vs_NOVAP_EarlyTime-Upstream_Regulator_Cytokine
Genes (22): TNFSF11, THPO, IL17A, IL6, IFNG, IL1B, TNF, MIF, IL18, IL2, CD40LG, IL1A, PF4, CSF2, C5, LTA, EDN1, IL33, CCL5, WNT3A, CSF3, IL22

Column: db08ccf8a28d9f9ee6c1c8e7.xlsx-Neutro_VAP_vs_NOVAP_EarlyTime-Upstream_Regulator_Cytokine
Genes (17): TNF, IL1RN, IL12A, IL4, EDN1, IL1B, CD40LG, CXCL8, TNFSF11, CSF2, IL1A, IL33, AIMP1, PRL, TNFSF12, IL3, IL17F
